Gene lists read by software from the paper's tables and supplementary files (Rummagene). Names were converted to human gene symbols, whatever the organism studied; row order is not kept.

Genes (5): ACE AOPEP CFP OPN1SW SMN1
Column: v1.xml-TABLE_4-Compound_names

Paper: PMC13795507
